Paper: PMC12563001
Gene lists read by software from the paper's tables and supplementary files (Rummagene). Names were converted to human gene symbols, whatever the organism studied; row order is not kept.

Column: genes-16-01137.nxml-Table_2-Gene_Name
Genes (6): ACSL1 ELOVL6 FAS ME1 PPARA SCD

Column: genes-16-01137.nxml-Table_3-Gene_Name
Genes (13): ACACA ACSBG2 ELOVL1 ELOVL2 ELOVL3 ELOVL6 FASN LPL SCD SLC2A2 SLC2A5 SLC5A9 SREBF1
